Source: Rummagene, which extracts columns of genes from supplementary tables. Genes are given as human symbols even where the study used another organism, and not in the table's order.

Genes (17): ALOX12B, ATP5PO, BASP1, BLMH, CAPZA2, CNBP, DSC3, KRT16, KRT17, LIMA1, LUZP1, MYO1C, NCCRP1, PARP4, RPL31, SERPINB12, TGM3
Column: 12885_2022_9641_MOESM6_ESM.xls-CNE-2-RNF38-Gene_names
Caption: enriched in CNE-2 cells and SUNE-1 cells, respectively. Compared to the control proteins, only 2**4**  Additional file 6: Supplementary Table S4. Proteins that specially enriched by RNF38 in SUNE-1 and CEN-2 cells. (XLS 67 kb)

Genes (24): ALOX12B, ARL6IP4, ATP5PO, BASP1, BLMH, CAPZA2, CNBP, CTSD, DSC3, GGCT, KRT16, KRT17, LIMA1, LUZP1, MYO1C, NCCRP1, PARP4, PLEC, RAN, RPL31, SERPINB12, SPTAN1, TGM3, ZNF185
Column: 12885_2022_9641_MOESM6_ESM.xls-CNE-2-RNF38-Symbol

Genes (20): ALOX12B, ARL6IP4, ATP5PO, BASP1, BLMH, CAPZA2, CNBP, DSC3, GGCT, KRT16, KRT17, LIMA1, LUZP1, MYO1C, NCCRP1, PARP4, RPL31, SERPINB12, SPTAN1, TGM3
Column: 12885_2022_9641_MOESM6_ESM.xls-CNE-2-RNF38-Alias

Genes (22): ALOX12B, ARL6IP4, ATP5PO, BASP1, BLMH, CAPZA2, CNBP, CTSD, DSC3, GGCT, KRT16, KRT17, LIMA1, LUZP1, MYO1C, PARP4, PLEC, RAN, RPL31, SERPINB12, SPTAN1, TGM3
Column: 12885_2022_9641_MOESM6_ESM.xls-CNE-2-RNF38-preferred_name

Genes (29): ACTN4, AHNAK, ARPC5L, CAPZB, CD59, CORO1C, DBN1, EFHD2, ENO1, FLII, GNG12, KRT27, KRT7, KRT8, LIMA1, LMO7, LUZP1, LYAR, MAP4, MYH10, MYL6, MYO1B, MYO1C, MYO6, NT5E, PAWR, PPP1R12A, RAI14, UACA
Column: 12885_2022_9641_MOESM6_ESM.xls-SUNE-1-RNF38-Gene_names

Genes (41): ACTN4, AHNAK, ARPC5L, CAPZB, CD59, CORO1C, DBN1, EFHD2, ENO1, FLII, GNG12, H2AZ2, H2BC11, H3-3B, HSPA5, HSPA9, KRT27, KRT7, KRT8, LIMA1, LMO7, LUZP1, LYAR, MAP4, MPRIP, MYH10, MYL6, MYO18A, MYO1B, MYO1C, MYO5A, MYO6, NT5E, PAWR, PPP1R12A, RAI14, RPL7, SPECC1L, TPI1, UACA, ZNF185
Column: 12885_2022_9641_MOESM6_ESM.xls-SUNE-1-RNF38-Symbol

Genes (31): ACTN4, AHNAK, ARPC5L, CAPZB, CD59, CORO1C, DBN1, EFHD2, ENO1, FLII, GNG12, KRT27, KRT7, KRT8, LIMA1, LMO7, LUZP1, LYAR, MAP4, MYH10, MYL6, MYO18A, MYO1B, MYO1C, MYO6, NT5E, PAWR, PPP1R12A, RAI14, RPL7, UACA
Column: 12885_2022_9641_MOESM6_ESM.xls-SUNE-1-RNF38-Alias

Genes (40): ACTN4, AHNAK, ARPC5L, CAPZB, CD59, CORO1C, DBN1, EFHD2, ENO1, FLII, GNG12, H2AZ2, H2BC11, H3-3B, HSPA5, HSPA9, KRT27, KRT7, KRT8, LIMA1, LMO7, LUZP1, LYAR, MAP4, MPRIP, MYH10, MYL6, MYO18A, MYO1B, MYO1C, MYO5A, MYO6, NT5E, PAWR, PPP1R12A, RAI14, RPL7, SPECC1L, TPI1, UACA
Column: 12885_2022_9641_MOESM6_ESM.xls-SUNE-1-RNF38-preferred_name

Paper: PMC9107765
